Source: Rummagene, which extracts columns of genes from supplementary tables. Genes are given as human symbols even where the study used another organism, and not in the table's order.

Genes (1142): ZNF646 PSMD2 TRPV2 PUS1 KCTD6 MAST2 CPEB3 DHRS11 CAMK2N1 TUT4 DENND2A MYBPC1 SMC5 CDKN2D SKA3 DHTKD1 RP2 GABARAPL2 GLRX GTSE1 OSBPL3 S100A1 NUSAP1 FRAT2 SAP30 CAMKK2 RAD18 NQO1 PKNOX1 SLC2A1 TLN2 APELA MYO1C LRRC59 NDUFB2 RALB CAPNS1 CLCF1 PROSER2 TMEM51 TNXB WDR45 SPTSSB LENG9 S100A16 RAD52 TOMM34 TRRAP METTL16 POPDC3 LAMTOR5 ATF4 LRRD1 ICAM1 MARCHF6 SLC16A14 SMIM12 RIOX2 MYH10 TRAPPC6B ARL8B LOX NFE2L2 GPR83 NUF2 PLPP3 RAB7B SLC44A2 MICU3 ESYT2 TMEM245 SIAH2 CMTM6 NUDT11 CNST CFDP1 TNNT1 CSRNP2 SEMA4D NOP9 TMEM131L UST XAB2 ALDH3B1 STX17 RNF215 VSTM5 CTDNEP1 C3orf62 CBX5 CD7 ERCC6L DHX33 GDI1 ALDH1B1 FILIP1L CASP8AP2 F12 HPRT1 PLPP2 PEX19 RTL8A DBI MEIS1 INCENP SLC35G6 MYPOP H6PD ZNF362 SMC3 ZFP62 TPT1 RHOBTB2 PFKP MCRIP1 UFM1 ALDH16A1 NSUN4 SLC9A1 ZNF408 YEATS2 KIAA0319 CLIC1 CORO7 BEGAIN NR2F1 SON CCNA2 PABPC1L CEP78 CFAP69 DNAJC22 TNK2 RELL1 TXNDC9 ANAPC11 KIF4A YTHDC2 MIIP DEGS1 PEA15 XKR5 TSC2 HEBP2 TRIM66 C16orf46 NBR1 XKRX TBL2 KNL1 C19orf12 ERAP1 TSPAN9 PRKCD MARS1 DCAF4 SPARC MYO18A IL13RA1 SHMT1 CIT ANKRD23 EXOSC3 GLUD1 GNAI3 VIRMA API5 RNF130 LDLRAP1 PKM GPAT3 SACS NPIPB9 EDC4 VPS29 MBNL3 GTF2E1 TLCD1 PIDD1 NDC80 PLPP1 ASMTL TVP23B ST3GAL3 RAP1B AGPAT5 SLF1 CRCP AZIN1 PSEN1 ZHX3 MCAM BCKDHB METTL5 HORMAD1 SH3GLB1 CDK2AP1 SERF2 UGGT1 MPP3 SEMA5A DOT1L IPO11 SNAPC1 URB2 MFSD12 ID1 E2F2 TMEM165 C5 ZNF689 MRPS22 AIDA ATF6 ZBTB3 SERPINB8 EFCAB6 PRR13 TLR6 SLC71A2 CYB5R5 PHLDA1 DLGAP5 MRPL11 CCDC15 FOXL2NB KHSRP GPR157 LRPPRC LZTR1 GATA2 RNF11 COL12A1 ARPP19 LRRK1 ABI2 COL16A1 RAB32 ZC3H13 APBA2 CHST11 TMEM37 SPTSSA DZIP3 MR1 SARS1 ZBTB18 CENPE RAB11FIP1 GNB2 TMEM135 PHOSPHO1 TCF19 AKAP1 VDR PDP2 SLC25A33 ZNF653 OPN1SW KIF26B FOXRED2 MOB2 CUL4A PDE6D P4HA1 UBN2 SLC26A6 VHL CBLN2 SLC46A3 UBR1 ATP6V1A SEPTIN3 CSDE1 ATG16L1 CDCA8 CDCA3 MACF1 MXRA8 LZTS1 SLC11A2 PRDX4 MAN2C1 TBC1D3L ASPM CLEC18A ZNF835 AAMDC FZD6 TBC1D10A KDSR DDIT3 TXN MAMLD1 NFIC SRI SZT2 CDC20 RTL5 ESRRA CENPO PLA2G4A PHIP DBF4 MKI67 ENDOG NR1D1 MICA ATP6V1E1 XPNPEP3 PDE4DIP SPRYD7 DSE C4A NUFIP1 FARS2 SAR1B CLIC4 MYH3 ISOC2 TNC TMTC3 ITPRIP MATCAP2 RMC1 C11orf96 KIF24 EMP2 SELENOI COBLL1 KITLG CLTA BRCC3 BLOC1S3 CC2D1A EPS8L1 IPO9 EMSY ZNF124 ARMC9 SHMT2 SMARCA4 UROD HNRNPH2 RBM6 COPRS CDV3 CELSR2 PCMT1 SNX3 PRRC2A TOR3A DNAAF3 KAT14 SLC27A1 YY1AP1 ALOX12 DEF6 AKT3 DNAJC21 SNPH CAPN2 NCBP1 WDR62 COLEC12 CCN4 KCTD5 PMP22 SFRP1 GSDMC DNAJC9 HPS3 USP19 NCAPD2 C5orf34 EIF5 TRAPPC2B TEF FBXO27 FBXO21 IER3 CDC5L SPC25 LRP4 CHD1 PLXNB2 UBALD1 UGP2 ETV4 SMC4 FAT1 ARHGEF17 KANTR FANCD2 GLO1 EVI2B TROAP NRAS ATF5 LRWD1 FAM76A OTUD1 RNF43 CCNJ TMT1B MYO10 MBD2 DERL1 SMO GJB5 BBOF1 EPG5 TERF2IP RPL10 SERPINE1 ATRX IL31RA AP3B2 PHF3 APEX2 ZDHHC14 POLR3D MAPK8IP2 PASK PRRC2C IER5L ITGA2 METTL15 PPM1K WDR90 TMUB1 TOP2A ZNF519 TGFB1I1 NAP1L4 SLC39A11 FAHD1 SRPX PGK1 ALYREF LRRC17 PPARGC1A EHMT2 CHD1L ITPA TYRP1 TMEM216 RRP36 IRS2 ALDH5A1 CD58 AP3S1 GALK1 CFLAR NDFIP1 GRPEL1 PAPSS2 B3GNT2 METTL22 RBM12B ZNF714 TOP6BL UACA SYF2 DDX17 CYC1 HSD17B12 VPS28 SLC52A2 YARS1 CMTM8 H1-0 SPEN PPP3CC RRAGC TIMP3 GDI2 ANAPC1 B4GALT2 PTGS2 MTFR1 MYDGF ZFYVE21 FKBP1B CPXM2 DYNC2I1 ANAPC16 CBX1 THAP3 CKMT2 CREBBP BIRC5 WASHC2A SRSF8 SFT2D2 RFC1 COX16 PAK4 GOLPH3 MTMR11 MED17 RASSF4 DRAM1 GPRASP2 PRPF8 SEMA6A RHPN1 SGO2 SPTLC3 SMAGP SLC2A5 UBE2Z CTU2 DNAH7 CAST PEDS1 NAMPT TEFM TRIB2 EIF1B ZNF10 NRN1 THRAP3 NOTCH4 CEP295 FZD8 HSPA1A PHLDA2 XPO4 SLC61A1 FBN2 MRPL18 CSRP1 SLC39A6 BMERB1 CNOT1 TUBB2A GJC1 ARL6IP1 ANKRD65 KAZN IMP3 VGF VWA8 TCF4 PLEKHG2 SPAG5 FCGRT TPI1 DEPDC1 UBR5 ATP6V0C GNB1L ARMCX5 SLC39A7 MED31 RCN2 ATP10B HUWE1 REXO5 AFAP1 TRIM16 CUTA POC5 TRAPPC6A BZW2 ZCCHC24 POLR1A ITGB8 SRGAP2 ATXN1 PECAM1 AFAP1L2 APOLD1 S100A10 SLC25A37 GDAP1 PCOLCE ZNF500 GSPT1 FBF1 MTHFD2 SERINC2 STBD1 TRIM11 PER2 LRIG1 BAG3 MYSM1 TEAD1 NOTCH2 SLC24A1 ITGA8 GUCY1A1 XPNPEP1 CWC22 PIGS RNF222 EIF6 SETDB2 ENOSF1 RASSF3 LDLRAD4 HSPA1B DCAF16 PSG4 REV3L RHOC CENPN MYC NPC2 GRINA SYNE2 KXD1 CCDC146 ZNF354A COL1A2 CENPC PALLD MYH9 MBTPS1 VPS4B TRDMT1 GRM4 KIF22 ZNF827 ISCU HMGB2 LIN54 LTBR ZNF106 JAGN1 MED19 ADAMTS1 PHF19 MAMDC4 CDCA5 ZFHX4 FGF1 ANKRD26 MOV10L1 ATP1B3 JRKL SLC67A1 TP53I13 SSBP3 PXN COMTD1 LRATD2 LMNB2 EPHA4 PTPN9 PAX3 ERICH1 FBXO22 ABCA3 NUP188 DEGS2 NFKBIA PRKDC LAMA4 CNTRL NANOS3 RAB5IF ARHGAP17 SPTLC2 NICOL1 LONRF1 KIFC1 SDC3 SOX9 DTX4 NUP98 ANKRD9 TCEAL8 MYLK SLC35F1 CBR3 NCOA1 CCNB1 FBXO46 TMEM47 RBM41 TRIOBP PLEKHO1 SLC9A9 KIF20B SOWAHC UBASH3B YWHAG SLC39A8 CREB3L2 ACOT9 EIF4E2 LAMTOR4 ACSL1 STMN3 PER3 GLOD4 U2AF2 ZNF341 TMX4 PCM1 TMEM158 BRD8 HNRNPL CCM2 FBXO7 NSD2 UBC FZD1 CCDC18 SPOCK1 OAT KLHL35 ALDH3A1 LANCL2 IER5 CHTF18 HNRNPUL1 ANKRD37 GTF2E2 CYGB SMAD2 ABHD2 RAB11B PSAT1 MUC1 MARCHF4 SLC31A1 BRME1 BNIP2 ARHGAP28 SLC16A4 MCCC1 ARL8A POLR2A BZW1 CENPM SNRNP200 ACACB FIGN PTDSS2 HEXIM1 THBS4 KIF18B WWOX SNAI3 CCNF AKAP5 TLCD2 SEPHS1 TMEM263 RAB27B CXCL12 AARS2 SLC30A1 MGAT5B DNAJB13 WFS1 PTPN14 FIGNL1 SCUBE1 TTF2 TCF12 HK1 ZNRF1 GDE1 PHLPP2 MT1X C8orf58 GYPC SDSL CDRT15 D2HGDH MLX JAM3 SLCO3A1 PCCA GALNT11 TOP3A NECAP2 PHKA2 GIN1 TBCB C19orf73 PAIP2 UCKL1 OSTC RCAN2 COX19 DYNLT3 TIMP2 STK24 CCHCR1 HJURP CPA5 ENAH RARRES1 PIGH ARHGEF39 TMSB10 MSX2 RAB31 PDE6B FOSL2 DOP1A ATP6V0B WTAP RHBDF2 ADA SLC6A12 MED13 FBLN7 LTAP1 DDX5 NRIP1 OAZ1 NIPAL3 ITGB5 RNF152 PDE5A GADD45GIP1 TNIP1 G2E3 SH3BP4 REEP5 CEP68 TACC3 MICAL3 RUSC1 POFUT1 KIF20A EXT2 CDC34 ESPL1 SPAG1 EVC TIMP1 PIGK ALDOA SLC25A30 SH3GL1 FTO GID4 CHFR PRP4K AGTRAP SECISBP2 SWSAP1 SACK1D HS6ST2 RARB PHC1 MAGT1 TFDP2 TMPRSS6 RNF2 HTR7 FOXM1 FBXW10 KCNB1 HK3 PAQR3 TBC1D24 ASB13 ZFP36L2 KIF18A ABRACL ODAD3 PHETA1 POLR2B STAP2 NPHP3 CENPF COL9A2 BUB1B KYNU CD55 TPX2 DSTN STK40 CEP83 SCAMP3 ARHGAP22 EMP3 B4GALT3 BCAR3 TOP1MT BMP2K GMPR2 LUC7L2 SLC27A3 ARHGAP11A PCCB CLDND1 MARCKSL1 SLC16A3 MPP2 MANF C2CD3 SEC62 CPLANE1 ZNF697 PARPBP CEP97 GALNT1 STUB1 MGP SPPL3 WRN NEIL3 SSH1 NCK2 ARRDC2 NQO2 VRK2 ILF3 SGF29 PLEKHB2 TRIM36 SLPI TMEM106B VAPA DMAP1 ZDHHC18 MAN2B2 MAFF C21orf58 URI1 STX3 NAPEPLD CD70 MBD1 PSEN2 TNKS ZNHIT1 COMMD5 ITGA5 NCAPG HSD11B1 ATP6V0E1 CES2 HES7 MAX KIAA2013 MPZL1 KIF15 HMG20B PXDC1 ADGRB2 CSNK1E BID GUK1 SOD1 PTPRN2 RAB10 CTR9 BET1L USP43 TPR CARS1 TMEM80 BRK1 PTPRE B4GALNT4 PI15 LRATD1 KIF23 FAAP100 LRFN3 EIF4E3 IGFBP3 RAD21 EPS15 FOCAD MSH3 CAPN10 RAB35 MRE11 KNTC1 PARP9 UBAP2 USP36 EGLN1 SCN8A YLPM1 DYNLRB1 NCAPH PTPN12 HSPH1 SLC35G2 PLK1 FERRY3 TMEM170A ZC2HC1A NSD3 CBS CCDC12 INTS1 MUL1 ACSL6 CALHM2 XRCC6 DNAJB6 FBXO24 INHBE C1R NOTCH1 FHOD3 ZNF222 CPTP TMEM171 CTNND1 YWHAH CACNA1G SF3B3 KIF2C PLEKHM2 TLCD4 EN2 ACE ARPC2 GALNT10 TWIST2 SYNE1 SHCBP1 ZBTB12 EMC1 SELENOS C3orf80 CPEB2 CENPP RAVER1 SRRM2 GABRA3 FGF14 S100A11 PCID2 RAC1 EBF3 AFAP1L1 HRAS HCFC1 STX1A TBC1D3B JADE1 AGTPBP1 EVA1B ARHGAP19 DPP7 VPS13A SMIM14 TMEM248 PXDN EIF3K ALCAM WNT6 AK4 RGS3 RUSC2 NPIPB11 CFAP20DC PITPNA JCAD ADAM22 RIPK4 CMTM3 ARF1 FBXW10B ANXA4 AGO1 IL1R1 ARID5A HOXC13 SH2B2 SERPINB6 TTC27 ENO1 TSLIG3B KDM3B C12orf75 DYRK2 GMPPB CLTC NLRX1 RGL1 GP1BA KIF14 RELB KRIT1 LEAP2 RPS3 VPS13B SPPL2B BCLAF1 ZDHHC8 BUB1 KCNA7 C17orf67 LPAR6 GLIS3 SMPD4 EIF1 CFHR1 SNAPC2 ROBO1 ARL4C GSTCD TANK PIM2 SDC1 MANBA ZNF366 PBDC1 KMT2A BLVRA STRIP2 ZC3HAV1 MUC15 NIBAN2 CEP152 EIF4EBP1 ETV5 ANKRD33B AKAP12 ENDOV SLC29A2 MIEN1 ARID1A THEM6 WDR45B NR1D2 GNA11 EIF4G1 CIRBP MTOR TACC1 RNASEK CIART COL5A2 TRNP1
Column: ADVS-9-2104640-s003.xlsx-SIM_-_Nurr1_LPS-Nurr1_modulation_mediates_neuroprotective_effects_of_statins
Caption: Supplemental Gene list 6  Click here for additional data file

Genes (1148): TRIM66 LDLRAP1 FBXO7 JAGN1 NRN1 CTDNEP1 FBXO22 XAB2 AKAP5 ANKRD9 TRIM36 MTMR11 SNRNP200 WTAP ACE ITGB8 PTPN12 PRDX4 HUWE1 SNPH PASK CHTF18 SLC67A1 EIF4E2 H6PD BRD8 RAVER1 PAK6 LRRC17 MED19 CLIC1 GNB1L NSD2 SLF1 EMP2 TRIB2 COMTD1 GSTCD PAQR3 ARPC2 NUF2 COL1A2 SPOCK1 GTSE1 ALOX12 RARB ALDH16A1 ARHGAP17 HSPA1B TMEM37 CMTM3 DCAF16 RBM41 PLEKHO1 TP53I13 CKMT2 FBF1 ZBTB18 SNAPC2 SLC39A8 ARRDC2 MPP2 SPC25 TPI1 NFKBIA PHC1 CBLN2 IL31RA TCF12 CCDC146 FBN2 TRAPPC6B PRKDC UBALD1 ZNF362 MT-ATP8 ITGA8 PCID2 ATP6V0E1 MAX GMPR2 CSNK1E ZNF222 ARHGEF17 NBR1 FARS2 CCNF RNF222 ERAP1 SLC16A3 CXCL12 NOP9 ANKRD65 MCRIP1 NQO1 ZFP62 RNF2 OPN1SW XKR5 SLC39A6 TMEM248 ENOSF1 SLC6A12 BAG3 VDR TOR3A CDKN2D STK40 ZNF341 ARL8A KYNU CASP8AP2 ATXN1 MBNL3 MOV10L1 TMEM171 ALDH1B1 TRNP1 B3GNT2 LOX CDK2AP1 COL12A1 ZNF500 KRIT1 ITGA2 YWHAH FGF14 HES7 OTUD1 PRRC2C MARCKSL1 SLC52A2 TOP1MT CYC1 SSH1 COL5A2 HPS3 SFRP1 KMT2A GALK1 SLC9A9 FBXO21 TROAP FBXW10B LTAP1 BMERB1 ZNF646 ASPM CAMKK2 ZNF697 TUT4 TLCD1 VPS13A SLC39A7 RBM12B TSPAN9 C21orf58 DMAP1 TMEM131L SLC24A1 B4GALT3 SMAGP ZNF519 PLEKHB2 PLEKHM2 SRPX WRN LAMTOR4 PHLPP2 SLC11A2 THBS4 CDCA8 UGP2 PSG4 AIDA ITPA BRK1 NUP188 SLC9A1 OAT DOP1A ANXA4 TFDP2 CCNB1 RALB RFC1 WDR45 NANOS3 HEBP2 BEGAIN ITGB5 PDE6B LRRK1 PARP9 XPO4 MAGT1 SERINC2 URB2 GALNT10 SDC3 MT-ND4 CTNND1 TMSB10 PAX3 ZBTB3 APBA2 ADA CLTC VPS29 PBDC1 VPS28 BZW2 CYGB ZFYVE21 PHIP RAB27B MXRA8 CLEC18A SLC61A1 HK3 CD55 RNF215 PLK1 TSLIG3B EBF3 ATP6V0B SPTSSA ARF1 KXD1 SLC39A11 MYPOP SECISBP2 SPAG5 MT-ND5 XPNPEP3 TBCB IL1R1 PRPF8 ESRRA METTL16 MAFF MPZL1 SNAI3 PSEN1 LENG9 CHD1 CTR9 PDE5A RBM6 KCNB1 FCGRT ANKRD37 NDUFB2 ACSL1 FIGNL1 PLEKHG2 CHFR DHTKD1 PTPRN2 DYNLRB1 ARMC9 ARID5A LRIG1 PXDC1 SH2B2 DCAF4 ATF5 TNK2 C5 GNA11 MICU3 ARHGAP28 MTOR SHCBP1 CLCF1 RAD21 CARS1 ARHGEF39 TNNT1 UST MGAT5B GJB5 DYNLT3 CSRNP2 ATP6V1A TMEM263 APEX2 HMGB2 KNL1 RNF11 GP1BA PER2 FANCD2 UBC ODAD3 PRRC2A METTL5 SOWAHC TIMP1 EMSY EIF6 MYH9 PTPRE KCNA7 LONRF1 MIIP S100A16 SMIM14 TRAPPC2B ZDHHC18 BET1L RPL10 NR1D2 TNIP1 ARHGAP11A SSBP3 SZT2 CALHM2 CMTM8 CORO7 METTL22 FGF1 SAP30 ZDHHC8 C11orf96 GUCY1A1 COPRS KAT14 PITPNA ARL8B UROD RTL8A ISOC2 TRDMT1 RASSF3 TMEM51 ZC2HC1A ALYREF FRAT2 DPP7 COX19 XKRX TOMM34 CEP97 FBXO27 KIF18A LRFN3 PDE4DIP CLIC4 SRSF8 MARCHF6 ESPL1 CEP83 PARPBP SERF2 HRAS TUBB2A JCAD COMMD5 VPS13B CWC22 KCTD5 UBR1 SLC35G6 SPPL3 EPS15 FKBP1B CPA5 GTF2E1 SMAD2 AK4 IGFBP3 NSD3 LRRC59 WNT6 NOTCH1 NFE2L2 NCOA1 CAST NCBP1 DNAJB6 LZTS1 USP43 CNTRL SPTSSB RAC1 RGL1 EDC4 STRIP2 MARCHF4 CNOT1 TOP2A RIPK4 DNAH7 REEP5 NUDT11 CDC5L MRE11 TSC2 TXN YLPM1 NR2F1 MANBA KDM3B DLGAP5 FERRY3 GNB2 PAPSS2 CENPC ADAM22 CAPNS1 EFCAB6 DNAJC9 MUC15 COX16 CFAP20DC MUL1 ATP1B3 EIF4G1 IL13RA1 KIF4A SDSL TRIM16 TMEM245 NSUN4 RAB31 NPC2 ALDH3B1 PSAT1 SHMT2 SMC3 MAMDC4 SCAMP3 UBASH3B PRP4K CAPN2 CCHCR1 NUFIP1 BNIP2 SPTLC2 AKT3 ZHX3 FILIP1L SLC26A6 GRM4 PIGK NUP98 JADE1 CUTA SLC44A2 CD70 ETV4 G2E3 SMC5 SDC1 PHETA1 BRCC3 WASHC2A MT-ATP6 WDR90 MYO1C ADAMTS1 C1R STX17 TMEM106B TMUB1 SGO2 SYNE2 CSRP1 PRR13 ZNF835 SMIM12 PMP22 MIEN1 PI15 ESYT2 CEP68 EMC1 SHMT1 PGK1 CENPO PABPC1L CFDP1 TPX2 DNAJC21 DHRS11 PPARGC1A MED31 F12 STMN3 AFAP1L2 TMEM165 ZNHIT1 GOLPH3 RGS3 ZNF10 TTF2 RUSC2 GUK1 APOLD1 KNTC1 FBXW10 CPTP LEAP2 TRPV2 NUSAP1 BMP2K CCM2 CDV3 FZD8 ARL4C DSTN CPLANE1 SH3BP4 AKAP12 AGO1 LMNB2 MAPK8IP2 C2CD3 VGF MYBPC1 TBC1D3L C19orf12 LAMTOR5 MSH3 TNC YY1AP1 PSMD2 KIF26B AKAP1 ALDOA USP36 RHPN1 GDAP1 SOX9 PPM1K FIGN RAD52 SRGAP2 TNXB NCAPH PCM1 FZD6 PEA15 SPEN PUS1 THRAP3 THAP3 TMEM80 VRK2 TANK ANAPC1 ZDHHC14 ZNF653 SACS PLA2G4A SON TEFM CCNJ PEX19 IPO11 NAMPT TWIST2 LRATD2 KIF2C CENPF RAB7B LIN54 COBLL1 RTL5 RNF43 KIF23 GID4 MSX2 PTPN14 CREB3L2 GRPEL1 TMTC3 WFS1 ATF4 ALDH5A1 YARS1 TBL2 YWHAG BBOF1 FHOD3 UBAP2 CIART GLRX CDRT15 FOXL2NB TRIM11 ENAH EVI2B TACC3 TEAD1 HNRNPUL1 KIF20B KIAA2013 API5 NIPAL3 PDE6D COL9A2 MYDGF POFUT1 HSD17B12 CRCP CCN4 CAMK2N1 FAT1 EIF4EBP1 SNX3 RAB11B SLC16A14 CNST CTU2 FBXO24 ZNF124 GRINA MKI67 TIMP2 TACC1 CLDND1 ARHGAP19 CBX5 EVA1B KIFC1 XPNPEP1 SPPL2B AGTPBP1 PHF19 DDIT3 EMP3 DENND2A SLPI ICAM1 LRWD1 CPEB3 KIF22 NPHP3 BIRC5 PLXNB2 PER3 TPT1 VIRMA DSE DHX33 CREBBP SOD1 H1-0 FOCAD SLC35F1 PKNOX1 ATP6V1E1 HPRT1 SLC25A37 TMEM170A NQO2 HOXC13 SH3GL1 NRAS OSBPL3 DNAAF3 BRME1 ZNF366 EGLN1 AARS2 BLVRA SLC27A3 CDC34 LRP4 TLCD4 NECAP2 SLC16A4 GALNT11 CELSR2 GLUD1 LAMA4 TBC1D3B ACOT9 GSDMC ID1 ANAPC16 SPRYD7 AGPAT5 TXNDC9 MTHFD2 MT1X DDX17 RMC1 PCOLCE KIF20A IER3 TMEM135 RHOC RAB11FIP1 CFAP69 ACSL6 C12orf75 KAZN ABRACL GABARAPL2 MTFR1 USP19 TMEM158 PHLDA2 POC5 LRRD1 BLOC1S3 S100A1 HK1 ATF6 C3orf80 HEXIM1 INCENP SLC27A1 NLRX1 TLCD2 PCCA CDCA3 MRPL18 RIOX2 MBD1 SRI GADD45GIP1 BCLAF1 RASSF4 HJURP MAN2B2 DYNC2I1 CCDC15 SWSAP1 ROBO1 SF3B3 MRPS22 GPAT3 PXDN EHMT2 ABHD2 RAD18 AFAP1 SPTLC3 TCF4 DTX4 CYB5R5 MYH10 GIN1 FAM76A POLR2B THEM6 TEF GNAI3 PSEN2 SRRM2 JRKL SNAPC1 TOP6BL OSTC CDCA5 ARL6IP1 NPIPB11 ATP6V0C GALNT1 RNF152 SYNE1 RPS3 CFLAR SEC62 DEGS2 KIF14 MED13 KHSRP KANTR STX3 DNAJB13 VWA8 WDR45B CFHR1 ARPP19 PCMT1 PLPP2 ASB13 SLC2A5 STBD1 C5orf34 BCAR3 ZBTB12 CBX1 S100A11 SEMA6A METTL15 CD58 EXT2 SMARCA4 SELENOI GABRA3 TRRAP ZFP36L2 HNRNPL TMEM216 CES2 ZNF354A KCTD6 HSPH1 ADGRB2 DBI GLIS3 LTBR MYO18A BUB1B PAK4 GTF2E2 ARHGAP22 LUC7L2 EPS8L1 MICA GATA2 PXN UBR5 VSTM5 C19orf73 STUB1 PRKCD CBS TVP23B CSDE1 SLC2A1 APELA BID GLOD4 INHBE SYF2 HTR7 OAZ1 C3orf62 KIAA0319 RHOBTB2 PALLD SLC31A1 CIRBP CMTM6 PCCB GPR83 IRS2 MOB2 MGP SLC30A1 CEP152 LRPPRC ZFHX4 CPEB2 PDP2 RAB32 SLC46A3 NCAPD2 EN2 PIGS CHST11 TCF19 RAP1B ZC3HAV1 WWOX CENPN FAAP100 TOP3A SH3GLB1 NDFIP1 ZNF714 MAN2C1 ILF3 ZNF408 NIBAN2 RNF130 CAPN10 POLR3D SERPINB8 C17orf67 ZC3H13 LDLRAD4 NPIPB9 MYLK PHLDA1 ZCCHC24 NCAPG BCKDHB PAIP2 TMX4 ABCA3 HSPA1A RAB5IF CCDC18 B4GALNT4 C4A DEGS1 MT-CO2 TRIOBP RP2 EPG5 SLC35G2 PHF3 CENPE UBE2Z PPP3CC GDE1 RNASEK MCAM DEPDC1 GPRASP2 PFKP SLC71A2 DZIP3 NCK2 DYRK2 TERF2IP TBC1D24 BUB1 NOTCH4 ANAPC11 MACF1 RAB35 ENO1 EIF1B AP3S1 AZIN1 CC2D1A PTGS2 NR1D1 PHOSPHO1 SEPHS1 YTHDC2 NEIL3 ANKRD26 SEMA5A COLEC12 SLC29A2 HNRNPH2 RRAGC UCKL1 ITGA5 KITLG SMO PKM MT-CO1 CUL4A SACK1D U2AF2 SEMA4D STX1A TTC27 MPP3 B4GALT2 CACNA1G C8orf58 NRIP1 TSTD3P MYSM1 SFT2D2 PLPP1 IER5L STK24 GDI2 SCN8A CCDC12 KDSR POLR2A CENPM NAPEPLD MBTPS1 HSD11B1 CLTA SKA3 SETDB2 FZD1 REXO5 TPR LANCL2 IER5 C16orf46 HORMAD1 DRAM1 ERCC6L CHD1L RCAN2 TLN2 ABI2 PTDSS2 KIF15 MYO10 PHKA2 NFIC POPDC3 TIMP3 DEF6 EIF5 SLC25A33 ARID1A FAHD1 RELL1 URI1 LZTR1 E2F2 ENDOV JAM3 MAMLD1 TRAPPC6A VAPA SPARC TMPRSS6 RELB STAP2 DDX5 MEIS1 MATCAP2 PLPP3 ANKRD33B ALCAM TGFB1I1 VPS4B RAB10 MRPL11 RARRES1 FBLN7 PIDD1 MED17 ALDH3A1 ATP10B ZNRF1 MCCC1 INTS1 UGGT1 GPR157 COL16A1 GSPT1 EIF4E3 MUC1 ENDOG AP3B2 GJC1 CPXM2 TCEAL8 SLCO3A1 HS6ST2 TLR6 UBN2 EPHA4 NAP1L4 S100A10 VHL UFM1 DBF4 PIM2 NOTCH2 EIF1 SIAH2 MR1 ST3GAL3 UACA SELENOS MLX TNKS SAR1B FTO PROSER2 ATRX CENPP PIGH RUSC1 ARMCX5 D2HGDH IPO9 ZNF689 ACACB SLC25A30 LRATD1 GYPC SPAG1 RRP36 DOT1L FOXRED2 AAMDC REV3L CCNA2 GDI1 YEATS2 TYRP1 RCN2 CDC20 ISCU IMP3 ERICH1 RHBDF2 NDC80 FOSL2 CEP295 ATG16L1 HMG20B HCFC1 MFSD12 SERPINB6 TMT1B P4HA1 NICOL1 MANF SCUBE1 GMPPB TBC1D10A FBXO46 PECAM1 ZNF106 KIF24 ETV5 SGF29 DNAJC22 CBR3 PTPN9 XRCC6 EVC EIF3K CIT BZW1 POLR1A ANKRD23 TMEM47 MAST2 DERL1 LPAR6 CD7 MICAL3 ASMTL EXOSC3 GLO1 ZNF827 ITPRIP PEDS1 MBD2 SMC4 AGTRAP WDR62 AFAP1L1 SERPINE1 FOXM1 SPATA13 MYC KIF18B MYH3 CEP78 SMPD4 KLHL35
Column: ADVS-9-2104640-s003.xlsx-SIM_-_Nurr1_LPS-Unnamed_1
Caption: Supplemental Gene list 6  Click here for additional data file

Genes (759): SLC38A12 CX3CL1 VCAN HAT1 ID3 DBF4B LSS CMTM3 TALDO1 NARF RRM2 GLUL KDELR3 PRKAR1A RTN3 ADAR PPWD1 EPHA2 DCTN2 RETSAT C1RL SEMA3A SEC14L2 CCM2 CDC25A LAS1L APOBEC3B FZD1 RFWD3 CDC16 DPYSL3 PFAS ATR PAK4 HNRNPD TRIM22 FADS2 CYREN LHX8 FBXO5 RPL10 RAB11A DDAH2 FBXO30 RNF130 CDK6 FEN1 FDPS IFI44L EZH2 POLQ SKI RBM26 CWF19L2 MT1F PPL SLC16A13 BRCA2 MVD SSR2 RAB6A F3 TSEN34 SPRY4 TIA1 CES2 NECAP2 PC CCNG1 TRIB2 CRYBG1 TYMS MCRIP1 CYTH2 POLA2 RNF169 KBTBD6 ID2 PHC3 KLRF1 CCDC9B TTI1 MMP14 ZGRF1 CCNG2 IFI44 CXCL16 CNOT1 TUBA1A TBC1D17 CDK2AP1 AHCTF1 CHST2 CSTF3 MARCKSL1 C1QTNF2 YWHAZ CFDP1 GOLGA3 TRA2B OLR1 PTPN9 MAT2A SAMD9L ESYT1 WBP2 GSR STEAP2 BLM TONSL CCDC92 ECH1 SIRT2 S1PR1 IFT20 PCLAF HERC3 CCDC88A ELL2 AHNAK CLCN3 RARB PLAC9 RNASEH2B KIF11 CAND1 FAM171A1 ZMAT3 CHP1 PDZD2 IDH1 CCN2 SMCHD1 CHAF1A DYNLRB1 OPLAH RAD54L DDX42 ZNF845 WIPI2 RFC1 TFAM MBTPS1 CNPPD1 SFT2D2 HEY1 CHN1 PLPPR2 MGME1 RRAS BTBD6 TMEM130 CHPF BLTP3A RNF31 TTC17 TM7SF2 NUP107 MCM8 RPS19BP1 ATXN7L1 MAP3K14 HCN2 FANCI NR2F1 ZYX GFM2 S100A6 PTPRH ANKRD28 ATAD5 DDX60L SPPL3 ORAI3 NT5C2 GNAI2 LMBR1L B3GALT6 PRDX5 HEBP2 RASSF8 PTMS PRUNE2 SEC13 MMAB PIM2 CCDC80 WTIP XPO4 PLEKHA6 SPATA13 RFC3 ATOSB GBA1 SELENOF SPATC1L TTC21B SSTR2 MMS22L DYRK1B IL7R YWHAH KCTD2 RNPEPL1 TSTD2 SERBP1 RAC2 TNRC6A CDC45 ARPC2 DOCK10 NDC80 SFMBT1 SSH1 PHETA1 CRIP2 NCOA3 PCBP4 ROPN1L GDI1 ITGBL1 CNN2 LAMTOR5 C4A ACSS2 PPP1R14B MMGT1 TMEM38A XPO1 RAB11B SMC3 FSCN1 MAP1LC3A RAD51AP1 TIGD2 PKNOX1 ATP6AP1 MGST3 MYSM1 LTK ARF1 KDELR2 STIL DEPP1 DTL FANCD2 FUBP1 FLNA CHERP BORCS6 TTYH3 SYNPO RBL1 PRIM1 ADAMTS6 TMEM52B HSD11B1L MCM4 MAGED2 MAP1B TGFB1I1 ODF2 RHOA HADHA ACO1 LIX1L STYXL1 PLXNB2 ITGB8 KDM4B PITPNA ENSA RHOQ KIF20B NRP1 ZNF462 NABP1 CDKN1A CSRP1 MARK4 SFXN3 ARGLU1 CLSPN NCAPG2 GALE UBE2H MCM3 TMEM231 C11orf24 BAG3 LPCAT3 MARS2 MKNK2 XPNPEP3 WEE1 E2F1 AKR1A1 SCAF11 SLC17A5 SLC25A43 SCRN1 MCM10 GLCE MEST FANCA SNN AP2A2 NDEL1 STRIP2 PRMT2 URB1 SPTLC3 SLC75A1 PCYT2 LIMD2 RCAN3 TOR1B POLR1B IFI6 CDC6 CDCA7 ERG28 CMTM6 DBN1 DYNLL2 FIRRM SH3BP5L CDS2 NR1D2 AMPD2 SF3B5 PLD3 TMEM184B ZNHIT1 YIF1A WDR76 FKBP5 TRIM5 SREBF2 KRT10 LRATD2 COL1A2 SC5D TPRG1L CMTR1 DNM2 SLC25A23 MTBP CAPNS1 PEG10 PTPRK JPH2 DYNC1I2 MPHOSPH9 MEAK7 EHBP1L1 TMED3 WDR54 DBI MRPS6 FAM43A CIITA RFC5 DPCD MLLT11 GOLM1 KHSRP ALG10 LAMB1 EBP JUP WDR36 SLC2A6 L1CAM JADE1 DIO2 NYAP2 PCNA E2F2 MRPL41 TRIM26 ARPC3 RPL18 MTF2 TXN G6PD RGS3 RGS2 PDGFC A4GALT CETN2 POLD1 LAMA4 CEP89 FANCB GMPPA EIF2AK2 NCK2 SETDB2 SEMA4C CAPN1 DNAJB2 CIC CDCA5 GRAMD4 NUP153 KIF24 DAP NUP205 OLFM1 FIGNL1 RAB5B RTL8A AKR1C1 PGBD5 MED13 MCOLN1 STARD10 CYB5R3 STX2 PDE7B LMNB1 ATP6V0D1 LRRK1 PHLDA1 FLOT2 ENC1 ARL6IP5 KLHDC4 ASF1B GBP1 GNB1 SANBR APBB2 MYOF NHSL3 SLC14A1 AJUBA FCGRT TBC1D25 NEXN VRK2 LARS2 ERRFI1 RECQL4 TMEM53 PNKD CYB5B DNASE2 CYP2S1 EFNB1 UHRF1 GNB2 MMS19 SLC4A7 RTL8B CIB1 DHCR7 ARHGAP1 RCN3 MYLK PLXNA3 TK1 GABRE KCNN4 PIM3 PGM1 VCL STX7 CERK TDRKH SEC11A SLC43A2 H1-2 TCEAL9 C2CD3 SRSF10 PLSCR1 LIMK1 LMNB2 DNAJB4 ATL3 MR1 SDCBP MAP3K3 SLC12A2 FTCD SERTAD4 MYCBP2 TSC22D1 HGSNAT FAM117A GNA12 CXCR4 OAS3 CEP295 SLC67A1 TADA3 CLN8 CTDSP1 STAT2 STC1 ESPL1 BBX SORBS3 HEG1 ITGB3BP MAPK3 CSTF2 NTAN1 HNRNPU EDNRA RAB1B TKT MMP15 BAMBI AMMECR1 MAF CDC42EP3 DDAH1 STK40 ZNF358 PRSS23 SLCO2B1 ORC1 YPEL5 CMTM8 MTURN FAM3A ACSL4 EPOR CYP27C1 MEX3C PLK2 SERF2 CERKL SMAD7 RPL13 TIMELESS KAT7 ZNF507 NAGK SYTL2 FAM111A YIPF3 DSTN MPI MVK P3H2 TPT1 MICAL1 NASP PNMA1 KNTC1 KIF3C ZNF697 DAD1 TCOF1 CTSK KRT80 COPB1 CCNE1 SURF4 COL27A1 PPIP5K2 WDR37 RAB34 CHML ITPR2 TP53INP2 SYNE1 ITGAX POLA1 MACO1 LZTR1 NFKBIA PLCXD1 SHISA2 SERPINB6 SHROOM1 MRPL32 SEC23A ANXA9 LIG1 ARHGAP18 RHOC PHF1 ZWINT TMEM64 USP1 CDR2 SLIT2 ITPRID2 BARD1 PRADC1 GNG2 EXO1 NQO1 FUS SDF2 MAST2 CSDE1 BRIP1 SRI GPRC5C PGD TNS3 HNRNPA3 GINS2 CHD6 NDFIP2 LGALS1 CPT1A MYBL2 POLE UNG GNAS TNFRSF12A PGPEP1 MALT1 SSH2 CASP8AP2 PLXNC1 DNMT1 VAT1 SRP72 P3H4 LBR H2AC6 UMPS NPTX1 MED1 WDHD1 SUPT16H NEIL3 FAM111B PARP14 ZNF655 MSH6 SEPTIN9 CCN1 NT5DC2 HELLS CRIM1 MRPS25 CRYZ TP73 KDELR1 ASAP2 CDK12 CALM1 NPAT PNPLA6 ZRANB2 MCM6 SLC29A2 USP43 SLC25A1 TNFSF10 MCM2 EVC ATAD2 ACAT2 STK25 WDR13 NR2C2 GYS1 MICAL3 ACBD3 PARP11 CMIP AMPH PLA2G4A BNIP2 ZNF207 RTL8C RMI1 CDKN2D RTTN MCM7 MEIS1 STX4 MTHFD1 PPP1R7 GOLGA2 BMERB1 EIF2AK3 SMIM3 GSTP1 DDX39B NHERF1 XDH NDOR1 SENP1 RBFOX2 CLN6 CSE1L LUZP1 ANXA11 PLCB4 KCNMA1 RAB2A DEK CREBBP XKRX PRR14 RNF11 PAPPA FBXL2 HNRNPR BRCA1 SARAF BRWD3 EPHB4 RAB40C ARL10 RNF187 ZDHHC16 FTSJ3 FDFT1 CHAF1B CIP2A RBM12B MLEC TCF4 FAM114A1 MAP2 SLC2A12 EED WDFY2 CDKN1C LIMA1 MAP1LC3B SMC4 IFI27 AXL ACTN4 RNF215 STRA6 RFT1 VPS28 KANTR THBS1 TBX3 MCM5 CENPK ANKRD54 SCAMP3 RAD18 PDGFD CDH6 C16orf54 ANXA6 SLC5A3 LRRC17 RAB22A IPO5 BTN2A2 AMOTL2
Column: ADVS-9-2104640-s004.xlsx-SIM_KD_oppositely-Nurr1_modulation_mediates_neuroprotective_effects_of_statins
Caption: Supplemental Gene list 3  Click here for additional data file

Genes (767): WTIP LMNB1 SLC14A1 CENPK HGSNAT RMI1 SERTAD4 SLC25A43 S1PR1 PC LPCAT3 MAP3K14 MBTPS1 ATR ITGB8 NASP DPYSL3 APBB2 BNIP2 NYAP2 ACTN4 DYNLL2 ANXA11 MAP1LC3B BORCS6 PGBD5 CYP27C1 WDFY2 ZWINT SFXN3 BRCA1 CDCA5 JPH2 RPL18 POLD1 BTBD6 A4GALT CHN1 RFC5 CCDC92 STX7 TYMS NBL1 EZH2 OAS3 ARF1 FDFT1 KCNN4 LBR XPNPEP3 KIF24 CDK12 STARD10 SAMD9L YWHAZ CCN1 EED CRYZ SH3BP5L CASP8AP2 ENC1 TADA3 TCEAL9 CSTF3 FAM111B MAP3K3 SYTL2 BMERB1 PCNA TALDO1 EDNRA FAM43A FANCI MAST2 MMAB GMPPA CAND1 NECAP2 ARGLU1 CETN2 MT-CO2 KLRF1 ATL3 STK25 SETDB2 MT-ND2 PLXNC1 SC5D RNPEPL1 BARD1 GSR MPHOSPH9 CCNG2 NDFIP2 VAT1 E2F1 AHNAK LRRC17 PLXNA3 SLC29A2 NHERF1 NPTX1 FZD1 PLSCR1 PHC3 RBM26 MYBL2 CDC42EP3 MRPL32 IFI27 NTAN1 FANCD2 STIL SHISA2 PLCXD1 C11orf24 PIM2 CCDC88A ASAP2 CIC TMED3 FCGRT ARHGAP18 WDR37 HAT1 RECQL4 PLPPR2 PDGFC EVC GNAI2 TBC1D25 GNAS ITGB3BP TTC17 MTBP KNTC1 SRI RTN3 CTSK PARP11 MMP14 RFC3 MYSM1 SEPTIN9 CDC16 CIITA XPO1 ENSA JUP TNRC6A FBXO5 RAD18 SPATA13 PHF1 ATAD2 MAP1LC3A GSTP1 MMS19 SMIM3 ZDHHC16 ANXA6 MCM10 RTTN CDS2 ITPRID2 H2AC6 DHCR7 JADE1 LHX8 FSCN1 GNB2 GNA12 PLEKHA6 GBA1 ESPL1 PCBP4 SIRT2 HEY1 FLOT2 CERKL CHAF1B TRIM26 POLE MAGED2 AMMECR1 RNF11 PHLDA1 NT5C2 PHETA1 RAB11B CX3CL1 C2CD3 PLD3 NDC80 PGM1 SEC13 PAPPA CMTR1 NUP205 SFMBT1 EPHB4 AKR1A1 SSR2 ZYX CLN6 NFKBIA KRT80 NDOR1 ZGRF1 POLR1B YPEL5 DAD1 ARPC3 SPTLC3 LUZP1 MMS22L LAS1L CCNE1 RFC1 HCN2 PAK6 TBX3 ACSS2 CDK2AP1 ZMAT3 IPO5 NPAT RNF169 HEG1 SPPL3 RAB1B SELENOF RRM2 MPI CDK6 SLC25A1 ITGAX VCL MICAL1 MACO1 ARPC2 CNPPD1 MTHFD1 PEG10 COL1A2 LIMA1 UNG CHERP DIO2 LIMK1 CES2 CMTM3 SYNE1 DDAH2 PTMS ACBD3 CIP2A SLC2A12 PARP14 GLUL STYXL1 CDC45 DTL OLFM1 DDX60L SHROOM1 HNRNPR ZNF507 PAK4 RNF187 TM7SF2 NCK2 MTURN MGST3 DNAJB2 RRAS ALG10 SLC2A6 WDR36 ASF1B MRPL41 RNF31 HELLS IFI44 SLC67A1 NEXN BLTP3A IFI44L CHP1 TIA1 CHD6 CAPNS1 CDKN1A ARHGAP1 CLCN3 CMTM6 ADAR KANTR GPRC5C SSTR2 SEMA3A GABRE DDAH1 IDH1 FBXL2 NCAPG2 PRSS23 RCN3 C1QTNF2 SREBF2 SLC43A2 ERRFI1 TK1 PRADC1 TBC1D17 AP2A2 TTI1 EFNB1 MTF2 FAM114A1 MED13 TKT CYP2S1 CXCL16 TMEM53 RFT1 RAB11A NR2F1 SERBP1 RBL1 CSTF2 LIG1 SCAF11 TNFSF10 AKR1C1 CREBBP CEP295 EPHA2 GYS1 RAB2A MCM3 PRRC2B PLXNB2 HSD11B1L PPP1R7 MCM8 USP43 PIM3 WDHD1 ZNF462 PTPN9 ATP6V0D1 STK40 TSTD2 BRCA2 ARL10 SFT2D2 ZNF207 HNRNPA3 PRDX5 P3H2 MCM7 ELL2 SLC5A3 TNFRSF12A CNN2 ACO1 TSC22D1 RBFOX2 NQO1 ITPR2 RHOA NAGK ADAMTS6 STC1 PITPNA GFM2 MEAK7 KBTBD6 KAT7 SNN CSDE1 SARAF DYNLRB1 MAT2A PNKD GINS2 PNPLA6 MEIS1 HADHA KDELR3 TTYH3 KDELR2 CSE1L TIGD2 PTPRH EIF2AK2 CLSPN NARF LRATD2 NDEL1 MLEC DDX42 BRIP1 KCNMA1 NUP153 PDE7B STAT2 ITGBL1 PTPRK SF3B5 RPL10 CDC6 GOLGA3 DBN1 DNASE2 LMBR1L MARS2 FEN1 COL27A1 RAB34 WBP2 LAMB1 TOR1B PLAC9 GOLM1 AMPD2 RGS2 TMEM52B MT-CO3 DEPP1 KIF3C MVD TP53INP2 SCRN1 MCOLN1 FUS SRP72 SUPT16H TMEM64 EXO1 RPS19BP1 MYLK SRSF10 THBS1 ANKRD28 TONSL PCLAF CCDC80 SEMA4C KIF11 EHBP1L1 FTSJ3 SSH2 PRR14 LMNB2 GNB1 SPRY4 PDZD2 TUBA1A BBX URB1 MCM2 EIF2AK3 TXN ACAT2 PPP1R14B NCOA3 LAMA4 PGD GDI1 SENP1 SORBS3 SLC38A12 ZRANB2 XDH RAB22A XPO4 PRKAR1A TRA2B ORAI3 DOCK10 FAM3A UMPS CPT1A DAP APOBEC3B COPB1 TRIM22 CFDP1 CCN2 ROPN1L RAB6A VCAN FAM117A KCTD2 CTDSP1 SEC23A USP1 PPL MT-ND4 LRRK1 SMC3 CDC25A ESYT1 STX4 MT-ATP6 LZTR1 PPIP5K2 CXCR4 MALT1 RPL13 IFT20 ACSL4 RBM12B STRA6 AMOTL2 SPATC1L C16orf54 MCM4 XKRX KIF20B CYB5R3 FANCB CNOT1 DBI ARL6IP5 NEIL3 MVK HERC3 ZNF655 RTL8C SDF2 PCYT2 ZNF697 MEST MSH6 ECH1 VPS28 ORC1 TRIM5 NT5DC2 MT1F MYOF PFAS KRT10 PRMT2 CRIM1 OLR1 LIMD2 MGME1 LARS2 TSEN34 TNS3 IL7R SDCBP NHSL3 ID2 FIGNL1 MAPK3 CYTH2 ATOSB CALM1 WDR76 UBE2H MICAL3 MR1 CHPF KLHDC4 MAF CMIP DNAJB4 VRK2 EBP TPRG1L BRWD3 BLM FTCD FLNA WDR13 TP73 TTC21B SMAD7 SLC12A2 AXL PLCB4 DCTN2 SKI CLN8 S100A6 AMPH AHCTF1 STEAP2 DPCD AJUBA DYRK1B RARB CWF19L2 MARCKSL1 FIRRM RAD51AP1 GLCE GBP1 TMEM184B POLA1 DNMT1 SANBR ATP6AP1 PRIM1 RNF130 CHAF1A YWHAH YIF1A F3 TPT1 KHSRP FBXO30 PLA2G4A RNASEH2B RNF215 POLA2 NUP107 CRIP2 GALE EPOR PNMA1 HNRNPU L1CAM P3H4 ZNF358 YIPF3 ERG28 CYREN CCM2 LSS SCAMP3 MRPS6 HEBP2 SLC75A1 RAB5B TDRKH DDX39B MED1 SEC11A SLC17A5 SLIT2 RTL8A PLK2 SLC25A23 CDKN1C MCM5 CHST2 MRPS25 CERK CHML B3GALT6 MAP2 STRIP2 RCAN3 RFWD3 NABP1 MARK4 TMEM130 CDCA7 MEX3C LGALS1 E2F2 DSTN KDELR1 HNRNPD WIPI2 FANCA LAMTOR5 LTK LIX1L OPLAH IFI6 MMP15 FDPS CDH6 FAM171A1 ODF2 CDR2 SMC4 SERF2 DYNC1I2 RAC2 CRYBG1 CYB5B RHOC MMGT1 TMEM231 G6PD SURF4 TGFB1I1 SEC14L2 ATAD5 TCOF1 POLQ DBF4B CIB1 MLLT11 C1RL SLC4A7 RGS3 WDR54 STX2 RHOQ SSH1 SLCO2B1 PPWD1 MAP1B TMEM38A BAMBI PKNOX1 CMTM8 BAG3 CCNG1 ID3 GRAMD4 FKBP5 SMCHD1 DEK ZNHIT1 H1-2 MCM6 FUBP1 GOLGA2 DNM2 CSRP1 CCDC9B MKNK2 CEP89 UHRF1 TRIB2 MCRIP1 NR2C2 ANKRD54 CAPN1 BTN2A2 RASSF8 SLC16A13 ANXA9 C4A GNG2 NRP1 FAM111A WEE1 RTL8B ATXN7L1 SERPINB6 TFAM RAB40C PGPEP1 FADS2 RAD54L KDM4B CDKN2D ZNF845 TIMELESS MYCBP2 PRUNE2 TCF4 SYNPO RETSAT NR1D2 PDGFD
Column: ADVS-9-2104640-s004.xlsx-SIM_KD_oppositely-Unnamed_1
Caption: Supplemental Gene list 3  Click here for additional data file

Paper: PMC9218776 (part 1 of 3)
